Paper: PMC7878883
Source: Rummagene, which extracts columns of genes from supplementary tables. Genes are given as human symbols even where the study used another organism, and not in the table's order.

Column: 41598_2021_Article_83120.nxml--IRG_1
Caption: A total of 1**2**  Information on the 8 immune-related gene pairs (IRGPs)BPHLOAS1PI3IL7IKBKBLTBS100A2VEGFC
Genes (8): CCL2, DKK1, F2RL1, BIRC5, CD19, SERPIND1, PIK3CD, CD3G

Column: 41598_2021_Article_83120.nxml--IRG_2
Caption: A total of 1**2**  Information on the 8 immune-related gene pairs (IRGPs)BPHLOAS1PI3IL7IKBKBLTBS100A2VEGFC
Genes (8): OAS1, PI3, IL7, S100A2, LTB, BPHL, IKBKB, VEGFC
